Paper: PMC11948859
Gene lists read by software from the paper's tables and supplementary files (Rummagene). Names were converted to human gene symbols, whatever the organism studied; row order is not kept.

Column: 13054_2025_5361_MOESM1_ESM.pdf-0-Unnamed_0
Genes (13): SLC12A7, ZBTB33, FAABTP, PLEKHO1, PSMB9, BTN2A2, CAMK4, FRS2, PDE4B, SLC25A22, YKT6, POLR1F, TP53BP1
